Paper: PMC8268693
Source: Rummagene, which extracts columns of genes from supplementary tables. Genes are given as human symbols even where the study used another organism, and not in the table's order.

Column: cancers-13-03330.nxml--TFs
Caption: list, we retrieved the 10 TFs that interact with four or more candidate glycogenes (**Table 1**)  Candidate transcription factors (TFs) with corresponding target-TNBC-specific glycogenesARTCF7L2NFIBTAF7ZNF622E2F6GATA3RUNX1T1ETV5CBFB
Genes (10): AR CBFB E2F6 ETV5 GATA3 NFIB RUNX1T1 TAF7 TCF7L2 ZNF622
